Source: Rummagene, which extracts columns of genes from supplementary tables. Genes are given as human symbols even where the study used another organism, and not in the table's order.

Genes (71): NICN1, CIMIP7, NDUFAF3, CDC20, TCTA, DAG1, TRANK1, NCKIPSD, ANKRD44, LRRFIP2, COQ10B, MOB4, PLCL1, WDR6, ELOVL1, USP4, TRAIP, RFTN2, TXNDC9, EIF5B, USP19, CAMKV, NAB1, HYI, CCDC71, DALRD3, C3orf62, BOLL, ARIH2, QARS1, MST1R, RBM6, SF3B1, KLHDC8B, MLH1, HSPD1, HSPE1, SEMA3F, LYG2, RBM45, IP6K2, CRACDL, BSN, MARS2, REV1, P4HTM, GPX1, MED8, QRICH1, C1orf210, SLC25A20, GNAI2, RBM5, GOLGA4, MON1A, HSPE1-MOB4, TIE1, GNAT1, PRKAR2A, IMPDH2, TSGA10, EPM2AIP1, PDE11A, IHO1, SZT2, RHOA, OSBPL6, AMT, MPL, LAMB2, LYG1
Column: 41380_2024_2649_MOESM5_ESM.pdf-0-ensg

Genes (71): EIF5B, LYG1, SF3B1, PRKAR2A, DAG1, CRACDL, TRAIP, TRANK1, IP6K2, USP19, NDUFAF3, RBM6, MED8, TCTA, BOLL, SLC25A20, REV1, MARS2, TIE1, QRICH1, SZT2, RFTN2, RBM5, MON1A, ANKRD44, LAMB2, MPL, TSGA10, GNAT1, C3orf62, MST1R, IHO1, NAB1, COQ10B, RBM45, MOB4, MLH1, HSPE1, LYG2, GNAI2, CIMIP7, LRRFIP2, CDC20, SEMA3F, IMPDH2, HSPD1, NICN1, WDR6, ARIH2, GOLGA4, ELOVL1, DALRD3, PDE11A, C2orf15, CCDC71, BSN, HSPE1-MOB4, TXNDC9, CAMKV, USP4, PLCL1, RHOA, NCKIPSD, P4HTM, C1orf210, HYI, EPM2AIP1, KLHDC8B, AMT, OSBPL6, GPX1
Column: 41380_2024_2649_MOESM5_ESM.pdf-0-symbol

Genes (77): HYAL1, ARMH4, KMT2D, RNF122, THSD7A, ZCCHC14, CACNA2D2, MRAS, NCK1, CYB561D2, ESYT3, CCDC171, HYAL3, OGFOD2, FMN1, CCDC14, ACTR10, PITPNM2, ZNF280D, AUTS2, ZNF521, SBNO1, KIAA0586, RHEBL1, DHH, FAIM, ABHD17C, DDN, CEMIP, RIT2, MYLK, KMT2E, IL20RB, MSL2, TCF12, FAM120AOS, MTRFR, MPHOSPH9, PPP2R3A, TOMM20L, USP28, SRPK2, KMT5A, ARID4A, PSMA3, NAA80, HTR3B, POFUT3, SETBP1, ROPN1, SLC35G2, MAP1LC3B, DUSP26, PRKAG1, FAM120A, PCCB, ZW10, ARL6IP4, CCSER1, LSAMP, IFRD2, TIMM9, CLDN25, CDK2AP1, UNC5D, PHF2, DLG1, GREM1, ABCB9, TMEM115, CEP70, LHFPL3, RILPL2, FBXO31, CADM2, SORCS3, STAG1
Column: 41380_2024_2649_MOESM5_ESM.pdf-1-ENSG00000179564

Genes (76): KMT2E, ZW10, RHEBL1, MTRFR, RNF122, RIT2, MAP1LC3B, ZCCHC14, KMT5A, SETBP1, ABCB9, OGFOD2, AUTS2, CLDN25, CCDC14, ESYT3, CYB561D2, ABHD17C, CCSER1, DHH, HYAL1, KMT2D, CADM2, HYAL3, TIMM9, PCCB, DLG1, THSD7A, PPP2R3A, ROPN1, CDK2AP1, HTR3B, TMEM115, DDN, FBXO31, TOMM20L, LHFPL3, PHF2, IL20RB, ARID4A, CACNA2D2, TCF12, PSMA3, FAIM, CEMIP, SORCS3, MPHOSPH9, ZNF280D, ACTR10, MSL2, LSAMP, CEP70, FMN1, ARMH4, NCK1, DUSP26, SLC35G2, UNC5D, PRKAG1, POFUT3, SBNO1, PITPNM2, FAM120AOS, ARL6IP4, IFRD2, GREM1, MYLK, CCDC171, SRPK2, FAM120A, USP28, MRAS, RILPL2, STAG1, KIAA0586, ZNF521
Column: 41380_2024_2649_MOESM5_ESM.pdf-1-LSMEM2

Genes (77): ZW10, KMT5A, SORCS3, PRKAG1, FMN1, ABCB9, ZNF521, CCDC14, XK, CDK2AP1, CEP70, AUTS2, CCDC171, DUSP26, DLG1, KIAA0586, ROPN1, RIT2, RHEBL1, CCSER1, FAM120AOS, DHH, HYAL3, SETBP1, CACNA2D2, MSL2, HYAL1, OGFOD2, FBXO31, MTRFR, ACTR10, PCCB, SLC35G2, ABHD17C, THSD7A, MAP1LC3B, KMT2D, TCF12, SBNO1, MYLK, POFUT3, MPHOSPH9, UNC5D, FAM120A, ARID4A, NCK1, MRAS, KMT2E, LHFPL3, FAIM, PPP2R3A, LSAMP, CEMIP, IL20RB, PSMA3, RNF122, ARL6IP4, CADM2, ESYT3, DDN, PHF2, ZCCHC14, PITPNM2, TMEM115, TOMM20L, STAG1, CLDN25, TIMM9, SRPK2, CYB561D2, ARMH4, GREM1, HTR3B, RILPL2, IFRD2, USP28, ZNF280D
Column: 41380_2024_2649_MOESM5_ESM.pdf-1-LSMEM2_1

Genes (13): ADARB1, KIF3B, HCK, NOL4L, NKX2-2, ZFP64, POFUT2, NKX2-4, POFUT1, TM9SF4, XRN2, PLAGL2, ASXL1
Column: 41380_2024_2649_MOESM5_ESM.pdf-2-ENSG00000132874; 41380_2024_2649_MOESM5_ESM.pdf-2-SLC14A2

Genes (14): ADARB1, XK, PLAGL2, NKX2-4, POFUT1, KIF3B, ASXL1, NOL4L, NKX2-2, POFUT2, XRN2, TM9SF4, HCK, ZFP64
Column: 41380_2024_2649_MOESM5_ESM.pdf-2-SLC14A2_1

Paper: PMC11649571
